Paper: PMC8142933
Gene lists read by software from the paper's tables and supplementary files (Rummagene). Names were converted to human gene symbols, whatever the organism studied; row order is not kept.

Column: nihms-1696731.nxml--Transcription_regulator
Caption: transcriptional signature for Rb was inhibited, whereas the signatures of activator E2Fs were activated (**Table 1**)  Transcription regulator signatures predicted to be activated or inhibited by ECM stiffness in VSMCsE2F1E2F2E2F3Rb1MKL1MKL2SRF
Genes (6): E2F1, E2F2, E2F3, MRTFA, MRTFB, SRF
